Paper: PMC11995506
Gene lists read by software from the paper's tables and supplementary files (Rummagene). Names were converted to human gene symbols, whatever the organism studied; row order is not kept.

Column: 12935_2025_3777_MOESM1_ESM.docx-1-Gene_name
Genes (22): GLI1 PDGFD TNFAIP2 E2F2 TMEM108 GAPDH KIT PDGFRB KLK4 FANCC NCALD NUAK1 EZH2 SFRP4 DNMT1 TMEM88 SNAI1 RBMS3 VCAN NTRK3 COL3A1 PDGFRA
